Gene lists read by software from the paper's tables and supplementary files (Rummagene). Names were converted to human gene symbols, whatever the organism studied; row order is not kept.

Genes (9): ADH1A ADH1B ADH1C ADH4 ADH5 ADH6 ADH7 ADHFE1 EHHADH
Column: Table1.docx-0-Name

Paper: PMC12588895
